Paper: PMC7373100
Gene lists read by software from the paper's tables and supplementary files (Rummagene). Names were converted to human gene symbols, whatever the organism studied; row order is not kept.

Column: Data_Sheet_1.docx-0-geneName
Caption: washed, and centrifuged. Consequently, exosome-bounded beads were incubated with the respective antibodies (listed in **Table S4**)  Click here for additional data file
Genes (42): F2, PDCD6IP, ATP6AP2, CHMP4B, PPIC, RASA3, COL1A1, ABCA6, PON1, HBG1, PTGFRN, HIC2, PPARD, DNAH8, GCN1, ABCA13, PCOLCE, COL1A2, LOX, KRT1, KRT10, PRELP, SERPINA7, CASP8AP2, STAT6, AEBP1, FBLN5, HRG, CPB2, SDCBP, THBS2, ENO2, COL6A2, GPX3, FGL1, MAP2K5, CCBE1, FBLN2, HTRA1, KRT2, CRTAC1, KRT9

Column: Data_Sheet_1.docx-1-geneName
Caption: washed, and centrifuged. Consequently, exosome-bounded beads were incubated with the respective antibodies (listed in **Table S4**)  Click here for additional data file
Genes (42): MARCKSL1, BAG2, EZR, RALB, NAA15, FABP5, MMP1, HPR, BASP1, FCN2, ANXA2, TTLL12, SNRPD3, C19orf33, ICAM1, IGF2BP1, MT2A, CALM2, SFN, SDC4, EML4, ACTN4, CD59, UCHL1, GIGYF2, PPP1CC, CCN2, ADRM1, HSPB1, TMSB10, BSG, CD151, H2AC12, AXL, EEF1A2, NT5E, ENG, ABCB1, AKAP12, KRT18, CD9, CD44

Column: Data_Sheet_1.docx-3-Protein
Caption: washed, and centrifuged. Consequently, exosome-bounded beads were incubated with the respective antibodies (listed in **Table S4**)  Click here for additional data file
Genes (24): CD151, STAT6, COL1A1, CCBE1, HRG, ENO2, SDC4, PPIC, ABCA6, MT2A, LOX, CD63, ADRM1, MARCKSL1, CD9, C19orf33, GCN1, BAG2, BSG, PTGFRN, CD44, DNAH8, PCOLCE, HIC2
